Paper: PMC12163153
Gene lists read by software from the paper's tables and supplementary files (Rummagene). Names were converted to human gene symbols, whatever the organism studied; row order is not kept.

Column: mmc1.docx-0-Isolates
Genes (20): BBS9, C12orf57, C2, C3, C4A, C5, C6, C7, C9, CD82, CKLF, MIEN1, NUCLEOLIN, PLAC8, POLR3E, POLR3F, POLR3G, POLR3H, SUPT20H, TBL1XR1
